Paper: PMC3718780 (part 4 of 4)
Source: Rummagene, which extracts columns of genes from supplementary tables. Genes are given as human symbols even where the study used another organism, and not in the table's order.

Column: pone.0068415.s021.xlsx-Modified_ZnO-ENs-Unnamed_58
Caption: Figure S10, **Table S8**  The differentially expressed genes in the Affymetrix study. (XLSX)  Click here for additional data file
Genes (804): ARMC6, SRM, FOXP1, STARD10, H4C3, PALS1, MCL1, ZNF627, CEP120, BTG1, H2BC12, NAA25, ANKRA2, KSR2, TMSB15A, TCEAL8, H1-2, DHX37, PIK3C3, EGR1, PNRC1, KCTD1, ZNF613, CSRP2, HAMP, VAMP8, ACVR2A, ECSIT, OSER1, ZFAND3, MYLIP, RNF220, ZNF555, ORAI1, OPTN, SLC30A2, IRS2, TAF7, YPEL5, NCOR2, DNAJC3, EXOC1, PRKCSH, KAT2A, DNAAF5, MAP1LC3B, NEK11, LRRC17, RSPH3, SLU7, FXR1, EFCAB11, DOHH, FGGY, HRK, ENPP1, ZNF596, JMJD1C, H2BC5, MLX, CNKSR3, QTRT1, HMGCS1, CITED2, TARBP1, PLS1, CFAP70, ADISSP, PIK3CB, EAPP, ID3, RAB12, ELOVL6, MYT1, ING4, SLC30A1, PHKA1, ALOX5AP, CSPG5, HAGHL, FBXO32, MAP6D1, S1PR1, RIMKLA, ZNF700, TTF1, POPDC2, CHCHD4, TPD52L2, ZMAT3, SERPINH1, TSPAN2, TSEN15, IPO4, DUS2, CPEB4, ZNF629, DDX60, CCDC124, SV2C, KANK4, TPBG, CHAC1, HSBP1L1, DEDD2, MRPL19, SGK1, TRIM38, S100A10, RAB20, TRIM36, CRIP2, LRRC23, PARP15, ROPN1L, ZNF140, PAIP2, CRYBB3, DNAJB6, FEM1C, SLC25A1, ARMCX3, SERTAD4, TRABD, CKB, NEUROG2, ACTR3C, GATC, ZKSCAN3, ZNF430, GEMIN5, UBE2L6, TMEM260, MAFB, PRKACB, SLC35F5, FTL, RAB23, CENPQ, WASL, RGS16, TTLL12, ASF1B, EVA1C, HLA-E, RIMS3, ZMAT1, DDIT3, DYNLT1, UTP20, MT1G, GPT2, TCEAL9, TMEM71, HOXB7, MRTO4, ZNF845, PDCD11, GPRASP3, GOLGB1, SACS, MEF2A, POLR1B, NQO1, EFHC1, MT3, SESN3, MCRIP2, ICA1, DCPS, LTB, RRP9, CRYM, DUSP8, MORN3, TSSC4, ANLN, PPP1R15A, TRIM13, UBE2M, PDCD4, BAG3, C1orf174, BLVRB, BROX, DUSP6, TRIM71, APOM, GPCPD1, ARL4C, ZNF250, ZNF766, PAX6, MOK, DEDD, DDIT4, ZKSCAN1, SPNS3, SUPV3L1, CELF5, CEBPB, SAMD1, APOBEC3G, TRIM69, CTRL, ZNF268, SQOR, BEND6, CDKL3, ZNF181, CFAP43, ELOVL4, NOC3L, DEAF1, KCTD6, SYCE3, ARID5B, VEGFA, ZNF383, TMEM154, TAF1A, CFAP96, FAM149A, RNASE6, NTNG2, TOMM40, NQO2, DHDH, BCL10, PKN1, AK4, UBE2H, GET3, GMFB, MAL, WDR3, PPM1N, CERK, MRPL4, SARAF, CYLD, MDH1B, ZNF7, ADAM9, BIN2, RPL27A, PIK3R1, RBM4, BST2, PHB1, RRS1, JUN, ANKRD13B, GADD45G, CST7, PRTFDC1, CDK17, DBP, SLC31A2, RRP12, OTUD1, DPP7, ZNF136, ZNF761, ANXA1, LY96, MT1M, HSD11B2, KATNBL1, TCP11L2, MICAL1, TFPI, OLAH, KRT1, MED1, TSLIG3C, BCHE, BEX4, SLC9D1, STX10, H1-4, SPOCK1, CILP, PTCD3, GOLGA8A, TEAD4, TRIP11, HECA, NINJ2, SLC25A32, YES1, ARHGEF12, COPS7A, ZNF436, NECAP2, ATF5, PLIN2, GKAP1, GPR137B, MPZ, FAM107B, GNG4, UTP15, SVIL, DUSP10, RRAGB, ZDHHC12, STING1, E2F5, CCDC127, CD59, SRGN, GRWD1, SOSTDC1, CD1B, ABHD6, SC5D, SLC25A19, ISG20, CDKN3, MDN1, MAN1A1, CFL1, GMPR, IL7R, FBXO8, SAXO4, NATD1, LRFN3, ACTG2, TMEM121B, USP34, CCDC28A, STK40, DGAT2, GZMB, STC2, SLC3A2, NUP62CL, S100A13, ARC, ATXN7, ZNF692, LZTFL1, PAIP2B, JHY, C17orf67, NHLH1, CEP162, CS, ENTREP3, CCDC181, LCA5L, ASMTL, MSRB2, CDKN1A, RBM11, VLDLR, CLU, GRK2, CBY1, FKBP1B, PLCXD2, HEATR6, DOK2, ULBP2, DNAJB14, PARD6A, TFDP1, WDR77, KLHL28, MRPL18, DYNLL2, PYROXD1, ZNF680, IDI1, SLC38A2, CHIC2, CHRNA5, LSMEM1, CHD2, GCLM, CHORDC1, OCM, MYCBP2, ZNF177, ETV5, HBEGF, GEM, FBXO15, C2orf42, ZSWIM6, PCK2, ASS1, GFM1, PPP2CB, LDHAL6B, WDR37, KLHDC1, HES5, SAMD8, CD69, ZNF467, CREBRF, HOXD13, SCN3A, RC3H1, WDR46, PLPP6, TSHZ1, ZBTB49, MYH3, CDK5, SMARCA2, BTG3, PHYH, CPNE1, SLC16A9, ZFP36, LRIF1, PA2G4, C1orf54, NOP2, CPEB3, HSPH1, MYOM2, EXOSC5, NPY, TMEM216, PUS7, ENAH, DORIP1, NIBAN1, H2AC11, ASNS, H3C4, DNAH1, AHCY, CD52, SH2D3C, ZNF57, ANXA3, CCR7, GALNT18, FOS, SLC67A1, DNAJC24, FHL2, TNFRSF10B, TOB1, RNF125, COA7, FAM117A, ATOSA, ATAD5, ZNF197, OLFM2, ARRDC3, MFNG, N4BP2L1, ST3GAL6, MMP10, NFKBIZ, PTPDC1, ZDHHC15, RPS14, ZNF519, HEXD, OR1D5, NRGN, HERPUD1, HOXD8, ARCN1, AKR1C3, MYL5, SMIM24, GZF1, ZNF100, CDKN1B, RCC2, SNIP1, ZFAND2A, PNLDC1, MDFIC, PLXNC1, TSHZ3, CD38, MT1A, TUBA4A, CEBPD, GRHL1, ACRBP, TRIB3, KPTN, ZNF84, C12orf43, H2AC6, FICD, F7, SLC7A11, MT2A, CAMSAP2, KLHL2, MAGEL2, NTS, RINL, H4C5, ZNF670, ATF3, KCNRG, TCTN1, ZNF674, UTP14A, WDR17, NOLC1, CXXC5, SERINC1, SAT1, MT1E, CREB5, FAM111B, SCG5, NUCB1, GCHFR, GBP2, ABCE1, CATSPER3, ZC3H6, PCMTD1, CLPP, GALNT3, PLP2, BMP4, TMEM31, ENDOD1, MSMO1, ATF7IP2, ZNF16, IRF7, FMO4, PCBD2, ELK3, DDX19A, CLASP1, DUSP5, GBP3, TMEM242, RPS26, CLIP4, DNAJA3, ADGRF3, MDK, ATP2B4, FAM209A, GSN, WIPI1, DARS2, HSPA4L, FOSB, TLCD5, HBP1, RPUSD3, CAB39L, USPL1, GADD45A, NPL, NOL9, HSPA1A, TNFSF13B, CLTRN, DRC9, IER3, DMGDH, SCAMP3, GLI3, ABCF2, TNFAIP3, SAT2, SERTAD1, SFT2D2, MGP, TUBA1A, GSDME, THAP11, GIPC2, TMEM14C, TMSB10, GIMAP4, BIRC3, FTH1, ZNF425, ELAC1, DDX3Y, POLR3H, MRPS27, HEATR3, TMEM163, ERI3, TMEM50B, NPRL3, WDR4, ZNF92, NOP14, CFAP210, TRIM26, RAG2, ECI1, CDS1, HSPA1B, KLF4, H3C12, KLHL24, TWIST1, GTF2A1, SVOPL, ZBTB43, ZNF184, ZNF548, HVCN1, ZNF302, PGBD2, DHRS2, RBM28, NXT2, KRCC1, ZNF267, PGBD1, RAB40B, PPME1, GNAI2, C9orf85, RBAK, SPATC1L, LPAR6, C6orf52, FERMT2, NPHP3, KRI1, SPON2, MGARP, RNF19B, ID1, ADD3, MSTN, LTV1, SLC26A11, PAN2, GSTO2, MRM1, UBE2B, EIF2AK3, TSEN54, SNX25, ID2, SOCS2, CEACAM21, ZNF324, EOGT, AAMDC, YPEL1, MYO1A, C5, H3C2, YPEL2, GOLGA3, SP5, MINAR1, CCDC86, TUBB3, TM6SF1, SYNGR2, CLSPN, UTP18, SLC39A10, CCN1, FNIP1, LAMA2, DNAJB9, TMEM79, MYG1, MVB12A, CLIC4, DUSP16, TRPC1, GPR17, ANXA2, SACK1D, CLEC2B, SPINK2, PGGHG, TMED3, CDKN2C, NT5DC2, APOL2, PMAIP1, PUM3, CSTA, WDR74, RBM26, HTR2B, ZNF256, FLVCR1, SOCS6, ZNF251, KLHL11, IMP4, EVI2A, TIMM44, H4C1, PBLD, RASD1, NKG7, TNFSF10, LGALS1, MCRS1, PLAUR, NEURL1B, CDC42EP3, CFAP53, PFKM, MBOAT7, HRH1, HHEX, ZNF408, PALLD, TRAPPC6A, MYBBP1A, HSPA6, ASB13, SLFN5, FSD1, SYCE2, UQCC3, TSPAN1, MVP, IFT20, DHODH, CCT6B, OAZ1, KCNK15, RHBDD2, S100P, DNAJB1, ALAS1, KPNA3, LTBP2, SMIM14, GPANK1, SKIL, PEX39, ZNF484, TMEM41B, SERPINE2, CD320, BEX2, GPATCH2, ANKRD11, IFT122, NEFL, SESN2, CARS1, ZNF426, SLC25A12, RHEBL1, H4C8, ZBTB6, ARHGEF16, ZNF266, IL23A, GLIPR1, NTHL1, KATNAL2, CASP7, KNOP1, TEX19, SAMTOR, COL2A1, IDNK, GPRASP2, RGS2, DRC2, OXA1L, KCTD18, PKP4, CIRSR, IL9R, HSD17B14, SMC1B, HRG, HSPBP1, CYP26A1, ACYP2, SLCO4A1, ZNF442, NME4, RIOK1, POLR3D, KLHL25, ARL5B, LIMD2, KIAA0825, KLF2, GATA6, ZNF273

Column: pone.0068415.s023.xlsx-Sheet1-Table_S10_RT-PCR_reagents
Caption: **Table S10**  RT-PCR reagents. (XLSX)  Click here for additional data file
Genes (6): MT1G, MT1F, MT1H, MT1X, MT1E, MT1A

Column: pone.0068415.s020.xlsx-MDDC-Table_S7_Overlap_of_our_findings_with_MDDCs_with_Moos_et_al_2011_dataset
Caption: Figure S8, **Table S7**  Overlap of our findings with Moos et al. 2011 dataset. (XLSX)  Click here for additional data file
Genes (10): EXOG, MT1G, ID1, MT1E, MT2A, MT1X, MT1M, MT1F, MT1H, MT1A

Column: pone.0068415.s020.xlsx-HMDM-Table_S7_Overlap_of_our_findings_with_HMDMs_with_Moos_et_al_2011_dataset
Caption: Figure S8, **Table S7**  Overlap of our findings with Moos et al. 2011 dataset. (XLSX)  Click here for additional data file
Genes (117): ZFAND5, MT1H, FOSB, NUP62, MIDN, STK40, PIM1, EIF5, RASD1, MT1G, ABL2, RSRC2, MAFG, TRIB1, GCLM, COQ10B, KLF9, EXOG, NKTR, RRS1, THADA, SARAF, P4HTM, NOCT, ZBTB46, MRPL18, PPP1R15A, HILPDA, PAGR1, BAIAP2, TCEAL9, HSPA1A, METRNL, MT1E, TNFSF9, HBEGF, MT2A, HMOX1, FKBP4, EGR2, TANK, C1orf115, TPD52, SESN1, RGS16, BAG3, CSRNP1, CLCF1, DNAJB1, DNAJA4, MT1B, FBXO30, ZFYVE26, ZFAND2A, ABHD17C, GADD45B, PITHD1, MT1F, DNAJB5, ARC, SLC7A11, AKAP11, RGS2, MT1M, DCUN1D3, SERPINH1, RND3, ENTREP1, MLLT10, SERTAD1, SOCS3, SLC30A1, ADM, MT1A, TMEM217, TXNRD1, BANP, IMP3, GABARAPL1, SRXN1, ITPRIP, ANKFY1, HSPE1, MCL1, CDC42EP4, DNAJB6, ERRFI1, P4HA2, DUSP1, CLK1, PPP1R13B, HSPH1, ID1, ATF3, RERE, GEMIN4, ATP6V0A2, HSP90AA1, OSGIN1, OSER1, DNAJA1, MT1X, CIPC, RPUSD2, MXD1, MAP3K8, SETDB2, HSPD1, IER5, HSPA6, NR4A2, FTH1, H1-0, ACTR5, THAP11, EID3, EGR1

Column: pone.0068415.s020.xlsx-Jurkat-Table_S7_Overlap_of_our_findings_with_Jurkat_cells_with_Moos_et_al_2011_dataset
Caption: Figure S8, **Table S7**  Overlap of our findings with Moos et al. 2011 dataset. (XLSX)  Click here for additional data file
Genes (138): UBC, TCEAL9, SARAF, ZNF548, LRFN3, HSPA1A, HSPD1, FTH1, OSGIN1, ISCA1, THAP11, CPEB3, IMP3, CCDC117, LTV1, CENPF, GABARAPL1, DCUN1D3, CACYBP, CDKN1B, ZNF24, EIF5, MATCAP2, CHORDC1, MICB, ZNF365, FASTKD2, SAC3D1, MT1A, NOC3L, DUSP1, ZNF394, ZNF408, OSER1, ASTE1, EGR1, ACTR5, BANP, CLIP4, HSP90AA1, RASD1, ZFP36, MT1G, DDX23, SURF6, MAFG, PPP2CB, DNAJA1, HBEGF, DEDD2, AHSA1, JADE2, MAP1LC3B, LEO1, STK40, STIP1, HSPH1, DDIT3, ID1, FASTKD4, FAM53C, MXD1, TIGD5, NOL11, CIPC, IER5, ZNF16, PPP1R15A, ARL5B, TMEM177, MT1F, HSPA4L, SERTAD1, BAG3, RIOK1, ZNF275, POLR1B, SLC30A1, FOS, ITPRIP, MMACHC, TYW2, HSPA6, NKTR, GCLM, HINFP, DNAJB6, PMAIP1, GADD45B, ZSWIM6, NOTCH1, ZFAND2A, MT2A, RRS1, TADA1, MRPL18, MRPL57, ZBED5, FOSB, RHEBL1, MIDN, PSMD5, FEM1A, TPD52, TUBGCP5, JMJD1C, DNAJB1, KLHL25, PNLDC1, SRSF1, SERPINH1, UBB, ATF3, MAP6D1, TPD52L2, GEMIN4, SLC7A11, HSPE1, ABHD3, MT1H, CLK1, RPUSD2, ZNF627, SPTY2D1, MT1X, HSPA4, MCL1, ANKFY1, KLF6, LDLR, MT1E, RGS16, EXOG, SLC25A12, RGS2, PAGR1, NANP, FKBP4
